Paper: PMC4861930
Source: Rummagene, which extracts columns of genes from supplementary tables. Genes are given as human symbols even where the study used another organism, and not in the table's order.

Column: srep25756.nxml--UniProt
Caption: proteins, whilst translation, transcription and mitochondrion related categories were found over-represented with down-regulated proteins (**Table 1**)  Representative enriched categories with some of their DAP componentsMMP9HIST1H1BNOA1S100A9CYCSORM1FASNHADHAGSTP1
Genes (44): GSTM1, TOMM22, MFAP4, LAMB2, SERPING1, GSTM2, H4C1, EFEMP1, PRDX4, COL6A2, CS, ALDH2, CLU, FN1, ATP5MG, COL4A1, ETFB, MTARC1, ALDH6A1, IDH3A, ATP5PD, PRELP, ALDH1L1, FYN, MAOA, LCP1, S100A8, SLC25A1, GSTT1, ALDH1A1, THBS1, H1-1, GPX1, CYBRD1, SOD1, SOD3, NDUFA8, S100A6, COX7A1, CP, GPX3, RDH5, C4BPA, LDHB

Column: srep25756.nxml--Symbol
Genes (9): FASN, H1-5, S100A9, NOA1, ORM1, MMP9, CYCS, HADHA, GSTP1
